Paper: PMC6964698
Gene lists read by software from the paper's tables and supplementary files (Rummagene). Names were converted to human gene symbols, whatever the organism studied; row order is not kept.

Column: 41416_2019_638_MOESM1_ESM.docx-0-Gene_Symbol
Caption: (CESC), cholangiocarcinoma (CHOL), prostate adenocarcinoma (PRAD) and lung squamous cell carcinoma (LUSC) (Supplementary Fig. **1**)  Supplementary one file
Genes (21): CDH1 CDH13 CDH2 CDH3 CDH5 ELF3 EPCAM ESRP1 FN1 FOXL1 MMP2 MMP9 SIX1 SNAI1 SNAI2 SOX15 SOX4 SPARC VIM ZEB1 ZEB2
